Paper: PMC3564263 (part 5 of 5)
Gene lists read by software from the paper's tables and supplementary files (Rummagene). Names were converted to human gene symbols, whatever the organism studied; row order is not kept.

Column: msb201265-s17.xls-p-values-Unnamed_0
Caption: Supplementary File S16
Genes (45): ACTA1, AQP3, ARID2, ARID5B, ATG16L2, ATG2A, ATG7, BMP15, CASP3, CDK9, CITED2, DAZL, DNMT3A, DNMT3B, ELAVL2, FGFR2, FZD4, FZD7, GJA1, GPX3, GSK3B, H1-0, HAT1, HMGA2, HMGB1, JARID2, KLF2, KLF5, MAPK1, MSC, POU2F3, POU5F1, RACGAP1, SF1, SF3B2, SIRT6, SMAD4, SMARCD1, SPRY4, TBX3, TRIM24, TRIM28, VDR, VPS72, WWTR1
